Paper: PMC5884795
Source: Rummagene, which extracts columns of genes from supplementary tables. Genes are given as human symbols even where the study used another organism, and not in the table's order.

Column: 41598_2018_24014_MOESM6_ESM.xls-BCAS3_Pathway_Genes-Gene_Symbol
Caption: S6
Genes (9): VEGFA CDC42 TGFB1 BCAS3 ACTB VIM PTK2 KDR PTK2B
